Paper: PMC5522078
Gene lists read by software from the paper's tables and supplementary files (Rummagene). Names were converted to human gene symbols, whatever the organism studied; row order is not kept.

Column: oncotarget-08-42438-s002.docx-0-Gene_Symbol
Caption: 7. Whereas there were a number of genes dysregulated in each pair-wise dataset comparison (**Supplementary Tables 1**)
Genes (67): TOP2A, UBE2C, NEK2, ERG, SRCIN1, KIF4A, COMP, WDR62, DLGAP5, TRIP13, RRM2, ZP3, ANGPTL3, TTLL6, MYBL2, CENPU, BARX1, NETO2, CDCA3, PIMREG, PBK, NKX6-1, SPC24, PPP1R14B, TROAP, SHCBP1, PTPRT, LRRC36, ONECUT2, PLK1, EPHA8, NR2E1, SPAG5, KLHL35, KIFC1, B4GALNT4, CELSR3, CDKN3, HJURP, ACRV1, ASF1B, RAB19, NEIL3, CPNE7, RDM1, PRC1, CDC25C, NCAPG, MGAT5B, ESPL1, RNFT2, GTSE1, TLCD3B, BUB1B, NKX2-2, UGT2B4, ZIC2, CDC45, OIP5, BUB1, CDC20, TK1, ZIC5, CCNA2, IQGAP3, TPX2, CPLX1
